Paper: PMC8058368
Gene lists read by software from the paper's tables and supplementary files (Rummagene). Names were converted to human gene symbols, whatever the organism studied; row order is not kept.

Column: Table_1.DOCX-0-Supplementary_Table_1_Primers_used_in_Q-rt-PCR_analyses
Caption: 2005. Q-rt-PCR was performed as described (McLean et al., 2015), using primers listed in **Supplementary Table 1**  Click here for additional data file
Genes (15): ATF3, NFKB1, EGR1, EGR2, EGR3, E2F1, KLF2, CCN2, ATF2, GTF3A, MYC, SP1, RELA, KLF4, E2F3
